Paper: PMC10573417
Source: Rummagene, which extracts columns of genes from supplementary tables. Genes are given as human symbols even where the study used another organism, and not in the table's order.

Column: ijms-24-14828.nxml--Receptor; ijms-24-14828.nxml--Unnamed_4
Caption: indicate that Akt1 protein is more likely to be bound by Rk1 and Rg5 (**Table 1**)  Docking studies of Rk1 or Rg5 and key targetsRk1PI3KR1SRCPIK3CASTAT3GRB2HRASPTPN11MAPK1HSP90AA1Akt1
Genes (8): MAPK1 STAT3 HRAS PTPN11 HSP90AA1 PIK3CA GRB2 SRC
